Gene lists read by software from the paper's tables and supplementary files (Rummagene). Names were converted to human gene symbols, whatever the organism studied; row order is not kept.

Genes (5): GFAP SATB2 USP10 TUBB3 MAP2
Column: 41467_2025_67418_MOESM1_ESM.pdf-11-Unnamed_0

Genes (13): DDX3X PABPC1 HSPA1B PARP1 PRMT5 PLK1 KIF11 USP10 RIF1 G3BP2 DTX3L G3BP1 SATB2
Column: 41467_2025_67418_MOESM1_ESM.pdf-38-Protein

Genes (5): MAZ NFIL3 FOXA1 YY2 PBX2
Column: 41467_2025_67418_MOESM1_ESM.pdf-39-Protein_name

Genes (11): MAP2 SATB2 DTX3L TUBB3 YY2 UBA1 GAPDH FOXM1 USP10 GFAP SOX2
Column: 41467_2025_67418_MOESM1_ESM.pdf-42-Antibody

Paper: PMC12783847
